Paper: PMC5080582
Gene lists read by software from the paper's tables and supplementary files (Rummagene). Names were converted to human gene symbols, whatever the organism studied; row order is not kept.

Column: srep36202.nxml--Gene; srep36202-s1.docx-3-Gene
Caption: SNPs differed significantly in Mexican children compared to Europeans (P < 3.3 × 10−3) (**Table 3**)  Risk allele frequency comparison between Mexican children and adult European from 1000GADCY5ADRA2ACRY2DGKB/ TMEM195FADS1G6PC2GCKGCKRGLIS3MADDMTNR1BPROX1SLC2A2SLC30A8TCF7L2
Genes (14): ADRA2A GCK ADCY5 SLC30A8 SLC2A2 G6PC2 MADD TCF7L2 GLIS3 MTNR1B GCKR CRY2 PROX1 FADS1

Column: srep36202-s1.docx-1-Gene
Caption: Supplementary Information
Genes (13): FADS1 G6PC2 GLIS3 MADD MTNR1B CRY2 PROX1 ADCY5 SLC30A8 ADRA2A GCKR GCK SLC2A2
